Paper: PMC11659402 (part 1 of 2)
Gene lists read by software from the paper's tables and supplementary files (Rummagene). Names were converted to human gene symbols, whatever the organism studied; row order is not kept.

Column: 41523_2024_709_MOESM3_ESM.xlsx-Sheet2-Low_dose_tamoxifen_prefentially_repressed_genes
Genes (188): AMFR, PDZK1, RET, ELP3, TIFA, MYB, CCNT1, SLITRK4, RBM24, CHRNA5, ALG8, STK32C, TMPRSS3, ARTN, SERPINA3, ANKRD36B, SHMT2, AASDH, SLC38A2, IGF1R, FAM111B, ETNK2, GPR19, MT-ND6, C1QTNF6, PLCE1, SKA3, PDE3B, USP35, PIK3R1, ADCY3, ARMCX3, CCP110, KCNK5, STC2, C5AR2, DDIAS, NFXL1, CD320, PGR, TGIF2, A4GALT, VEPH1, GART, PLOD2, MAN1A1, MAP3K1, LRP8, RPN2, TFF3, HAUS1, C1orf226, JAK2, HIVEP3, RAI14, NXPH3, TFF1, PRSS23, SLC16A1, SFXN2, FKBPL, IGFBP4, THSD4, ACAD9, BDP1, CXCL12, PPP1R3B, ALG3, ZGRF1, ATP11C, DDX10, IPO4, RBMXL1, E2F8, SPOCD1, C1R, NEIL3, HEY2, GPR68, SLC1A4, SLC39A6, MANF, RERG, MYOF, VKORC1, GLA, SFMBT1, ATP13A3, PPIF, NECAB2, KCTD21, QSER1, SIAH2, FMN1, TFRC, MICB, CHSY1, IRX2, OLFML3, ASNS, ZNF703, FBLN7, HSP90B1, ESCO2, SLC19A2, WDR75, XXYLT1, MTMR7, TAF1D, ATP13A2, SLC39A8, U2SURP, GREB1, SLC26A2, CLN6, IL6ST, CTPS1, TIAM1, CDC42EP2, FKBP4, SLC37A3, CTSD, MASTL, OSTC, ULBP1, FAM216A, ASB13, RPS24, TSPAN6, ADCY9, MED13L, PKMYT1, NDUFAF2, TPBG, PKIB, SPC25, ALG9, IL17RB, MSH6, IFNAR2, AMMECR1, TMED8, SQLE, ADAMTS1, ZBTB40, BRIP1, MBOAT1, MPPED2, ARMCX2, DHCR7, HSPA13, SLC7A11, CALHM2, KCNK2, NUP88, PRDX4, CAMSAP2, CCDC15, TPD52L1, RAB30, KAZN, SMARCAD1, CMSS1, CENPC, SLC7A1, SLC1A1, E2F6, MITF, PYCR1, ATAD5, PSMC3IP, APOD, DYRK3, ELOVL2, TXLNG, AFF3, PXK, USP31, CAP2, PDCD4, TET2, SDC2, MIS18BP1, GAB2, NME1, NRIP1, SLC22A5, DGKH

Column: 41523_2024_709_MOESM3_ESM.xlsx-Sheet2-High_dose_tamoxifen_prefentially_repressed_genes
Genes (167): ABCC5, PLEKHF2, ZG16B, APOLD1, TRIL, RORC, OLFML2A, EPS8L1, GYG2, TRPV6, KRT80, ADIPOR2, BCAS1, NEBL, NLRX1, ATP8A2, SERTAD3, BCL9L, FAM110B, MVB12A, TUFT1, PPL, COL5A1, LYRM9, KRT10, CACFD1, TRIB2, SMAP1, TSPAN1, TPD52, N4BP3, FZD2, HES1, RTN2, PARVA, ECHDC2, ENC1, SLC25A20, CDK18, PAWR, FFAR2, C12orf76, NANOS1, RND1, TFAP2A, MTERF4, SLC25A4, CMTM8, HSPA2, RALB, ZNF329, RGS2, SYTL2, FAM228B, PKIG, LRP11, SELENBP1, FOXO1, ASB9, CLIP2, CTSO, ST3GAL1, HELZ2, ZSCAN18, ZNF155, TCEA2, ZNF750, LRP1, TNFAIP3, DHRS1, SMIM5, IER3, EPN3, DLX2, ID1, SLC16A5, LXN, EFEMP1, ABLIM1, CHRD, FAM43A, FA2H, PPP1R7, RHBG, SHISA9, CABLES1, HOXC13, SGSM3, CDKN2B, MB, SPIRE2, MKNK2, INPP5J, PXYLP1, RGP1, EDN2, SKIL, GSTA4, INHBB, PRRT3, MISP, ELF3, SOCS2, HSBP1L1, EYA2, HDAC5, CARD14, EFNA1, SH3BP4, PLEKHF1, CGN, ARRDC4, BMF, WNT5A, SRCIN1, EPHB3, IFT20, KRT7, CLCF1, CCDC159, ADAP1, SYNM, SLC16A14, NHSL2, HECTD4, ID3, TPST1, IL11RA, TRPV4, SIK1, CYP4B1, USP2, PALM3, RABEP2, GALNT10, CFD, IL18, HEY1, RFX5, MBOAT2, DRC10, CEACAM6, CYP1A1, SIPA1, NUDT16L1, CSRNP1, SLC9D1, TM4SF1, SHISA2, OAS1, ANXA3, TCF7L2, TGFB2, IRF2BPL, PTMS, NPNT, TRIB1, MB21D2, RIPK4, SLIT1, MMD, ELAC1, JUNB, GAS2L1, RAP1GAP, PCTP, HIC2

Column: 41523_2024_709_MOESM3_ESM.xlsx-Sheet2-Up_genes_in_TamR_within_top_10_and_consistent_in_at_least_40_comaparisons
Genes (107): PRKCA, EIF3I, RIMS2, CACNG4, EPB41L2, HMGN5, LIMCH1, PON3, PDGFC, VWDE, CYP1B1, SNRPN, H3C10, COL4A3, PROS1, ZNF597, SLC18B1, ANXA9, ELL2, MAFB, EPHA7, S100A8, SPRY4, ARMCX2, DUSP6, SEMA6D, OTULINL, ACSL1, BHLHE40, TOX3, DPYD, TMEM47, CA2, WLS, CSGALNACT1, RGL1, CRABP2, L1CAM, PRKD1, SLC16A2, EPAS1, DEGS1, LYN, RAB32, MTCL1, NOVA1, NRP1, GBP1, DMD, CPNE4, CSRP1, SPINK4, PRSS16, ANOS1, LRP12, CD36, QSOX1, HHIPL2, TMTC1, GPR37, CHN2, SOX2, H2AC19, GEM, SELL, CP, AGR2, MUCL1, ARHGAP26, GRN, GABBR2, AASS, PMEPA1, SLC27A2, MAN2A1, FGF13, SH3BGRL, CCN2, CASP4, GXYLT2, ERI3, ETV5, JAG1, S100A9, CAPN8, EPHA4, KRT13, TNFRSF21, SATB1, EFNB2, ABCC3, PGM2L1, COL4A4, LAMA3, KRT23, F3, VIPR1, LYPD6B, LAMB3, RND3, H2BC7, PLEKHH2, OAS1, TGFBR3, SLITRK6, DLX2, ITGB6

Column: 41523_2024_709_MOESM3_ESM.xlsx-Sheet2-Down_genes_in_TamR_within_top_10_and_consistent_in_at_least_40_comaparisons
Genes (99): PGR, DLC1, RCN1, ACOX2, CISH, S100A6, STARD13, TM4SF1, PLBD1, DACH1, ERBB4, KCNJ8, GULP1, TMPRSS3, IL20, RIPOR3, ELOVL2, KITLG, ETNK2, FAM3B, MALRD1, FREM2, PDLIM3, CA12, KCNJ3, ABCG1, CXCL12, PXDN, TSPAN5, ACSS1, EFS, FBN2, COL12A1, MAN1A1, TFF3, LIN7A, NPY1R, PSTPIP2, IL24, GPR68, CXCR4, PLXDC2, BFSP2, PLEKHG4, SYT1, PPM1K, SHTN1, PTGES, KCNK5, SH3BGRL2, STC1, TNFRSF11B, NPY5R, GNB4, MYBL1, AMOTL1, RERG, GFRA1, IGF1R, GJA1, SECTM1, MYOF, RBM24, ADAMTS19, SERPINA5, NMU, CSTA, KIF12, NOD2, BCL2, PI15, SLC27A6, ST8SIA4, AMBP, NCAM2, SIAH2, C12orf75, MPPED2, SCUBE2, GREB1, SOX9, TFF1, SOX3, RAMP1, SCNN1B, FCMR, SLC26A2, EFHD1, PCDH19, SLC1A2, BRINP3, TRPC6, S100A4, FGFBP2, SLC24A3, MUC1, PVALB, SLITRK4, SUSD3

Column: 41523_2024_709_MOESM3_ESM.xlsx-Sheet2-Up_genes_in_ESR1_mutant_within_top_10_and_consistent_in_at_least_40_comaparisons
Genes (60): KRT16, CCDC74B, HSPB8, FCMR, NPY5R, APOL1, DIRAS1, TGM2, C5AR2, AREG, EGR3, ADORA1, SERPINA1, KCNH1, FGFBP2, GULP1, TMTC1, OLFML3, SERPING1, PDZK1, CXCL12, BATF2, NKAIN1, CHST8, APOE, MGP, PGLYRP2, ADRA2A, SUSD3, IGSF1, PDLIM3, KCNF1, INSYN1, SLC22A31, SYT13, RERG, KLHDC7B, SNCB, NUPR1, RND2, SMTNL2, ARTN, BFSP2, CD22, FOLR1, KRT17, STUM, DDX60, CDSN, SLC47A1, COL3A1, SDK2, DLC1, RBM24, GRIK3, SLC46A2, NPY1R, PGR, GJA1, IGFBP6

Column: 41523_2024_709_MOESM3_ESM.xlsx-Sheet2-Down_genes_in_ESR1_mutant_within_top_10_and_consistent_in_at_least_40_comaparisons
Genes (59): NRP2, MUC1, HCAR1, BCAS1, KRT85, IGFBP5, UPK1A, SLC16A5, HOPX, TM4SF18, KRT7, FSTL4, LIN7A, PLXNA2, NTN4, CEACAM6, MAPK4, KRT40, TDRD9, LRRC15, GPR78, SASH1, AQP3, TNFRSF11B, NDST4, TM4SF1, RASD1, ATP8A1, S100P, IGFL1, CAMK2N1, MPZL2, AMTN, GRHL3, PSCA, VAT1L, PLLP, MAB21L4, UPK3A, SEMA5A, PCDH7, CEMIP, KRTAP3-1, KRT81, ST3GAL5, TRIM29, VGLL1, BRINP3, IGFBP3, MUC16, RNF128, SEMA6D, RUNX1T1, WNT11, KRT4, VTCN1, MUCL1, KRT86, CAPN8

Column: 41523_2024_709_MOESM3_ESM.xlsx-Sheet2-Up_genes_in_LTED_within_top_10_and_consistent_in_at_least_40_comaparisons
Genes (64): CEACAM6, ATP10B, LCN2, CPE, ATP6V0A4, CYP4Z1, PCED1B, CCL28, ARHGDIB, STEAP1, BHLHE41, NRP1, CTSO, MYCN, CPED1, BCAS1, CRISP2, BCL11A, CBLN2, CPA4, GPNMB, SYBU, GASK1B, SPRY1, CEACAM5, ERBB2, PGLYRP4, HES1, LRRC31, ALDH1A3, EMP1, FBP1, NDRG1, BMPR1B, CD163L1, MYO1B, NBEA, UGT2B15, CRISP3, OAS1, OAS3, GBP2, SPINK8, ANXA1, CLCA2, EGLN3, FGFR4, SACK1A, NTN4, GJB5, NUPR1, BAMBI, BEND7, ABCA1, PERP, CYFIP2, PMP22, CMPK2, CHRM1, DAPP1, HMGCS2, CRYM, OAS2, SRARP

Column: 41523_2024_709_MOESM3_ESM.xlsx-Sheet2-Down_genes_in_LTED_within_top_10_and_consistent_in_at_least_40_comaparisons
Genes (48): ACOX2, LURAP1, TENM3, BCL2, CA12, GREB1, ADAMTS1, MYC, AGR3, FZD7, KLF9, DOK7, GATA4, NECAB2, PGR, KCNH1, OLFM1, INSYN1, PFKFB3, NKAIN1, DIO1, IGFBP5, OTULINL, CHD5, CRIP3, MBOAT1, GRIK3, IGFBP4, GAS6, CCDC85A, LIN7A, INSM1, PDZK1, KCTD6, OSGIN1, OLFML2A, INHBE, MGP, JAK1, CTSC, HERC5, ABCC11, IRS1, CHGA, MAPT, PLCL1, HEY2, HSPB8

Column: 41523_2024_709_MOESM3_ESM.xlsx-Sheet2-TamR_Bidirectional_genes
Genes (110): GPER1, ELAPOR2, SHISA2, IFT25, EPHA4, EDN1, CLSTN2, IFI27, SLC7A8, S100A8, MT1X, ADGRL2, PARP10, MT2A, SULF1, AMIGO2, ANXA3, SAMD9, HK2, SERPINA1, PSMB9, MGP, OAS3, LRP1B, TRIL, GSTM3, IFIH1, ABLIM3, ATXN1, PTGES, ANG, IFITM1, DDX60, NPNT, CEACAM6, SMARCA1, HSPB8, HERC6, LGALS3BP, ISG15, RPRM, GBP2, PRKAR2B, PCDH7, THSD4, ARMCX1, TEX14, SYNPO2, PAPSS2, NDRG1, L1CAM, SAT1, KRT13, CCNA2, RNF145, IFI35, SACK1B, VTCN1, ERRFI1, TENM3, HSH2D, IFITM3, SOX9, GALNT12, MGLL, SLC7A2, KCNK2, KITLG, APOD, ST6GALNAC4, OGFRL1, SCUBE2, SLC7A11, MMP13, NR2F1, STC1, CA12, GUCY1A2, LRRC42, DUSP4, PLAAT4, TAPBP, CRABP1, IRF7, PIR, TRIM38, UBE2L6, S100A6, KYNU, BST2, QPRT, CKB, BAMBI, FRK, P2RY6, TFF3, B3GALT5, CRABP2, OAS2, B3GNT3, SETBP1, KRT86, OAS1, FBP1, NUPR1, KIF13B, HOXB6, IFIT1, TMTC1, AREG

Column: 41523_2024_709_MOESM3_ESM.xlsx-Sheet2-MUT_Bidirectional_genes
Genes (138): S100A9, ANXA3, PSMB9, SYNPO2, MUC3A, SOCS3, TFPI, IFI27, TMPRSS4, GPX2, CLIP4, CEACAM6, DAPK1, RTN1, PLA2G3, PIK3C2G, ATP8A2, S100A4, CLEC7A, HPGD, PLAC8, ABCC2, IFI44, GHR, AGR2, CFB, MPPED2, PSMB8, MAP2K6, IL15, KRT16, DAPP1, GOLM1, PPM1K, HERC5, NUPR1, SAMD9, PCDH9, IFIT3, KLK11, CAVIN1, UGT2B15, UBA7, APOL3, NAALADL2, SULF1, S100A2, SCIN, BST2, CXXC4, TENT5C, WNT11, PRRX2, IFIT1, GFRA1, MMP16, EHD2, MTCL1, TGFBI, ACTG2, HSPA6, CREB3L1, TYRP1, ATP6V0A4, TSPAN4, DUSP5, PLEKHS1, SLC14A1, FGD3, TSKU, APOD, LAMP3, ST8SIA4, VIM, GUCY1A2, GLRA3, RGS2, IVL, NFASC, SERPINE1, APOL6, DDX60, BANK1, BCAT1, RBP7, LHX1, DUSP4, GBP1, SHH, KRT17, SLPI, COL4A6, STEAP4, IFIT2, SNCG, GPNMB, PARP10, MFAP2, KLK10, SLC6A14, DHRS2, BMP7, PKIA, SEMA3B, MAN1A1, CDSN, SELENOP, OAS1, SLCO2A1, SPINK5, COL5A1, ARC, IFI6, CCL5, P2RY6, PHLDB2, SHISA2, SERPINA5, MSMB, ZBTB7C, OAS2, KCNK5, CD36, DHX58, PTGES, CTNND2, OASL, PGM5, NTRK2, S100A8, RSAD2, GDF15, WNT10B, KCNMA1, RASGRP1, KRT81, CGA, PARM1

Column: 41523_2024_709_MOESM3_ESM.xlsx-Sheet2-LTED_Bidirectional_genes
Genes (67): BST2, NMU, CALCR, ABLIM3, CD44, TMEM64, DEPTOR, HERC5, APOD, AZGP1, GPAT3, GULP1, LEF1, LGI1, NRCAM, CERK, MX1, ATP8A2, ANXA1, C3orf52, HES1, CHI3L2, MBP, HSPB8, NBL1, GPNMB, OAS3, IFI27, IFIT1, KCNC1, L1CAM, ARSJ, IFITM3, EPHB2, GDF15, MAP2, CCL5, ADAMTS1, ERBB2, ITGA5, HOPX, NDRG1, ISG20, IFI44, MALL, MMP16, FGF12, LCN2, GOLGA7B, ITGAL, CXCR4, NIBAN1, LIMCH1, GOLM1, CA8, DAB2, HECW2, KREMEN2, PKIB, LMO3, PARP8, OAS1, CLIP4, IGDCC3, GLDC, PIK3C2G, AUTS2

Column: 41523_2024_709_MOESM3_ESM.xlsx-Sheet2-ESR1_mutation_de_novo
Genes (84): NR4A3, VDR, REEP2, IGFBP5, CASS4, ABCG2, SAMD12, FBXO17, TTYH3, CRLF1, HLF, RIPPLY3, LGALS3, BZW2, DRAXIN, CNTFR, SNCAIP, PDE8A, SOCS1, PYCARD, APOE, F2R, IGFBP6, FOLR1, ROBO3, KCNH2, MUC1, PKP1, FSTL4, GPC3, NEURL1B, RASGRP2, IKZF3, MBNL3, NXN, RIN3, SLC6A8, MUC16, ASTN2, TUBB4A, DMTN, SEPTIN8, CFAP44, MFGE8, SEMA5A, SYCE2, TNXB, FAT1, TMEM165, RHCG, JCAD, FAM171A1, RFTN1, MMRN2, NOS3, ZNF423, SEPTIN6, PTGER2, SLC5A6, ME3, PPP1R3E, RYR1, SERPING1, RND2, VAT1, MAP1B, ADAP2, BACE1, MPP2, LAT2, ONECUT1, SLC9A2, HOGA1, DOCK5, ARHGEF25, UPK3A, ACSL4, MAPK4, SERPINE2, CABYR, NRP2, NFIA, THEMIS2, MRC2

Column: 41523_2024_709_MOESM3_ESM.xlsx-Sheet2-ESR1_mutation_E2_Co-UP
Genes (77): SIAH2, TMEM52, CELSR2, ADCY9, KNSTRN, NCS1, ADRA2A, NTN1, PPP2R2C, RBM24, HOMER3, ADORA1, TRIM47, HDAC11, CA8, NKAIN1, AMZ1, NXPH3, IGFBP4, RAPGEFL1, ARTN, GAS6, PPM1E, MYBL1, KLF10, PLIN5, NOD2, SEC14L2, TUBB2B, SYNE3, TMEM229B, TPRG1, NBL1, SOX3, ELOVL2, CA12, FCMR, SLC47A1, PNPLA3, MGP, FHL2, NPY1R, SEPTIN5, UBE2S, NPY5R, ADK, CISH, PGR, PDLIM3, SPOCD1, AREG, SEMA3G, EGR3, CCDC74B, OSGIN1, ADA, RERG, SLITRK4, PRSS23, SGK1, RAB31, CARD10, GREB1, MAT1A, SGK3, GRIK3, BFSP2, PDZK1, NEIL2, ARHGEF28, RAB37, RIMS4, KCNK6, PMAIP1, GPR68, SLC7A5, C5AR2

Column: 41523_2024_709_MOESM3_ESM.xlsx-Sheet2-ESR1_mutation_E2_Co-Down
Genes (112): NTN4, TACSTD2, FAM13A, PIK3IP1, INSIG2, S1PR3, CAMK2N1, GRHL3, CAPN9, CYP4B1, MISP, LIPH, LMO3, ATP8A1, SPRY1, EGLN3, TRAM2, RNF39, RNF144B, MB, PROM2, CAB39, TSPAN12, KIAA1217, EPB41L4A, SH2D4A, SQOR, RAB20, PRKCH, IGFBP3, PCDH1, FAM107B, LIMCH1, DDIT4, VEGFC, PBLD, TTC9, MYO1B, ERMP1, NR3C1, PSD4, FAM110C, CAPN13, KRT86, CXCR4, ANKMY2, SGCG, VTCN1, RAB27B, SOX2, HOPX, CDKL5, ENC1, NDRG1, CITED2, HCAR1, KLHDC7A, CREB3L4, SLC16A5, LIMA1, NECTIN4, KLHL24, ARL4A, DOCK11, BCAS1, HILPDA, TMEM45B, BTG1, RND3, ACOX1, IGDCC3, TSPAN1, LYPD6B, ABLIM3, EPS8L1, CD55, SLC2A10, EFEMP1, PPL, IL1R1, NUDT7, ZNF704, ATP2B1, RPRM, KIFC3, RIN2, NPHP3, ARID5B, CDC50A, LIN7A, UPK1A, TM4SF1, MBOAT2, COMT, KRT7, PPFIBP2, BAMBI, RNF43, RAB3D, PPT1, TNS3, CREBRF, BASP1, FUT9, TNFRSF11B, KRT81, VGLL1, BCAR3, LHFPL2, FNBP1L, MARCKS, GALNT10

Column: 41523_2024_709_MOESM3_ESM.xlsx-Sheet2-Y537S_unique_genes
Genes (342): MFSD6, RPL32, KCNN2, TMPRSS2, C4orf36, ADAMTS9, IGFL1, FAM3A, CENPV, GUCY1A2, TGFA, CALML5, MCMDC2, ACP6, PRRX2, CYP4X1, RBFOX3, RNASE4, TMEM253, AGPAT2, PPP1R3E, TCP11L2, CNIH1, FOXO1, C12orf57, TTC16, BDKRB2, C1orf210, TOR2A, SERPINB1, MT1X, SLC6A14, ANKRD36C, PYGL, FAM162A, KLHL41, CASP14, IMPG2, SLC29A3, C6orf141, POC1B, FBXO32, FAHD2B, RIBC2, CD8A, ZNF19, SLC22A4, ACTL8, A2M, RPL37, VTN, KCNIP2, NIPSNAP2, EEF1AKMT4-ECE2, ANG, S100P, HOXA11, HOXA5, BNIPL, TMEM51, CFAP263, RPL22L1, H3C14, MAFF, C1orf226, INSR, ARHGAP23, ATP6V1B1, QSOX1, FIBCD1, PRR15, SLC37A2, VWDE, SIX1, NDST3, TSPAN2, SIX4, SOX9, ASB13, EDIL3, PHETA2, IL20RA, ZNF559, CAMK2N1, SEMA5A, RPS20, PNMA2, IGFBP2, RPL3, HLA-DRB5, RPL18A, AKR1E2, RPL12, RALGAPA2, SGCG, LNP1, THRSP, HSFX3, SLC16A13, DEPP1, PTPRS, CSTA, SLC13A3, TMC5, MPIG6B, FRMD6, C1orf116, S100A4, PEX11G, MAGED4, TMEM107, GABARAPL2, ADGRB2, CACFD1, RNF224, SIRPA, COX7B, HS6ST2, MYEOV, ZNF358, TMEM45A, RPL7, CXXC4, PHACTR1, ARID5A, LACTB2, CRYL1, CEACAM6, SDR16C5, ST8SIA6, PPP1R2B, OXA1L, H3C15, MAB21L4, PIM1, MDH1, C1QL3, HCAR2, MACROH2A2, DIPK1B, ETV4, HHAT, KAT2B, SFR1, MYO16, HIGD1A, KLF9, PRMT3, WIPF1, ELF3, TMPRSS11E, FAHD2A, FZD8, CCNB1IP1, WNT5A, RPL7A, PIERCE2, MUC20, ACKR2, RACK1, RPS3A, PTAFR, KRT81, FEZ1, CMC4, RPL30, TSKU, GDPD2, GSTZ1, FXYD3, TACR2, C3orf52, PDE9A, QRFP, PLCD1, GPR87, PLCL1, CEACAM5, REM2, MRRF, ABTB1, GMPR2, LRRIQ4, SSC5D, RORA, PDLIM1, HLA-DRB1, LRCH1, EMP3, SYT3, AKR1C2, EGFL7, OAF, ATP2C2, TMEM187, PLD4, PYGM, MAP7D2, SLC25A45, CGREF1, ANXA8, ATOH8, CDC42EP2, IFNGR1, SPRR3, TNFRSF19, HLA-DQB1, BHLHE41, SMIM5, CLCF1, ZNF750, ZBTB7C, LUM, CBX3, BRME1, LRRC75A, VAMP5, LGMN, ANKRD35, ALOX5, MAOB, NIM1K, GJB2, FZD7, DCDC1, MTCP1, MTFP1, SH3GL3, RPL24, SLC44A4, TSPAN1, GLS2, PLEKHA5, ADGRD1, STAT4, RGCC, CACNA2D3, CAMK1D, FOXD4L1, NOX1, MCF2L2, SLC41A3, CCDC28A, ACP3, MT2A, GDPD3, SELL, PTGR3, ZSWIM4, PLXNA2, MYO7A, ADSS1, RHEBL1, MAP3K8, SIGLEC15, B4GALT1, RHD, ETV5, MAMDC2, MAOA, SDK1, KRT20, CREB3L1, HES1, PRRT3, LAMB3, ELK3, SDR42E1, IKZF3, C14orf93, FBXO8, GRAMD1B, UBL4A, CKLF-CMTM1, EPHB2, CYB5R2, C1QTNF6, CYP27B1, FBLN1, CREG2, NPAS3, FAM194C, PABPC1, NUDT6, PRPH, ITPRIPL2, SATB2, TMPRSS4, LAGE3, TMSB4X, C1QTNF12, SLC2A10, OAS1, NRTN, TFF1, MACROD1, DGLUCY, UBALD2, TCEA2, GSTA4, EIF4A2, RASSF4, JAGN1, CSGALNACT1, RASGEF1B, CA11, QRICH2, ABCA4, OTULINL, ANKRD22, PTGS1, PLLP, PKHD1, RASGEF1A, PPP1R14D, ZNF365, PRRG1, C1GALT1C1L, DHRS3, YPEL5, TENM4, VILL, TNFRSF11A, NFE2L3, COL12A1, ZMAT4, NUDT7, NR2F1, SYT17, GRAMD1C, GCNT1, GPAT2, SACK1E, BIRC3, KRT23, H1-3, SPMIP1, HAUS4, HOXA3, IKBIP, TFF3, FEZF1

Column: 41523_2024_709_MOESM3_ESM.xlsx-Sheet2-D538G_unique_genes
Genes (285): SCIN, G3BP1, LOC105373989, BAG3, LRRK2, ID4, SLC38A3, TCIRG1, ZNF234, EPHA8, TREH, CATSPERD, NPPC, AKAP19, ANKRD6, THBS2, EVPLL, KRT16, GPM6B, SCN5A, TMEM64, KLHL11, PREX1, ZNF418, MYLK3, CDR2L, SDK2, SNX18, SLC4A3, SMG7, AMZ1, TTYH2, SLIT1, UNC5A, KLF8, CYBA, SLA2, TTC28, RFTN2, CNTFR, ZFP69B, CFAP46, RASGRP1, IGSF1, RHOBTB3, PKIA, MNMIP1, SLCO5A1, CPLX1, TP73, CD22, TRIL, CLTCL1, FLT4, LMNTD2, CCDC117, ATF5, SYNE3, MSRB3, BFSP2, RAB37, RUSC2, EPB41L2, IL7, CHRM3, PRX, NYAP1, RTBDN, HSPA1B, DENND2C, ZNF532, DLEU7, SEMA3D, AASS, OCRL, INPP5F, MYRIP, COL26A1, ACHE, STC2, ARID3C, PLEKHN1, ZNF181, RIC3, ABCC9, ZBTB41, HPN, ZNF235, SPRYD7, TRAF3IP2, FHIP2A, ARSK, NRCAM, PLEKHG5, CEP104, MTMR7, POFUT2, ZNF492, TEC, ZNF569, PCDH9, ZFP14, ZDHHC22, TMEM164, KCTD7, EYS, PARP3, AFF3, ST8SIA1, TMEM204, ANK1, TDRD5, CD160, CEP19, CCDC80, NAP1L3, TRAF1, LARGE2, P2RX7, EDRF1, SEPTIN11, NCKAP5L, PCDHB8, WNT6, TRUB1, LDB3, TENT4B, KCNC1, EFNB2, ZNF304, PCYT1A, AEBP1, SLC7A11, ARHGEF6, INTS6L, ARHGEF28, FGF18, ADGRG6, PHLDB1, TDRD12, SLC47A1, RBM27, SLC60A2, FLRT1, CCDC158, NOVA2, TNNC2, FGFR2, ZNF101, ZNF605, CTSZ, ADAM32, MET, SPRN, KLC3, RGS17, PRUNE2, RASSF7, CES3, NPR3, NBPF12, TBXA2R, ZNF784, SLC17A7, ZNF233, AMPH, RGS9BP, SERPINF1, PLAC1, PLA2G3, C2CD2, ZNF449, ZNF888, TMEM221, C6orf163, SYDE2, PKD2L1, LIX1L, CD101, CEP112, NECAB1, ZBTB21, TLCD2, TMEM47, RIPOR1, ARHGEF17, SLC10A5, PLEKHG4B, RFESD, JAK2, AFG1L, B3GNT7, ZNF829, FSTL3, PER1, FAT2, MEGF6, MLANA, PCDHAC2, APLN, RAB30, PROZ, WNT5B, GLDC, TRMT9B, CHRNA7, XKR7, ANXA6, ZCWPW1, SERPINE3, ERVMER34-1, HCFC2, SPAG17, CCDC81, RBBP5, GNG13, ADAMTSL4, GRIK1, KRTAP5-1, GSTM1, NFIB, FGFBP2, ZNF816, INHBB, DEFB126, HOXD12, NCALD, EID1, DOCK3, LZTS3, RAG1, SLC51A, CA2, SH3TC1, PIK3AP1, CHST14, CAVIN1, BRIP1, ATRNL1, ZNF568, MANEA, PRKCG, TMEM168, SYT15, PLEKHG2, GVQW3, LSG1, LINGO3, SYT15B, GASK1B, LPAR5, LPIN1, FAIM2, DMD, C8orf48, FREM2, ZNF154, THBS4, IL17C, COL6A2, SCUBE2, PRMT2, COL6A1, AMIGO3, ANKRD42, ZNF281, STARD9, KIF1A, SYNPO, LNX2, DDHD2, MAP1B, FAM131B, POTEI, CCDC27, NRP1, UBL3, LYG1, HTR2C, VWCE, TPM1, REV3L, CYB5D1, ARC, SPIN4

Column: 41523_2024_709_MOESM3_ESM.xlsx-Sheet2-Genome-edited_model_specific_genes
Genes (448): GPNMB, EDIL3, DOC2A, RSPH1, ZNF462, KCNS3, KCNH2, IFIT3, THOP1, APOE, HHEX, SYT8, SPART, PTK7, SLC25A25, NUMBL, FCGRT, SEMA6A, CTNND2, HMOX1, ROR2, PTK6, MNX1, NALF2, DTL, ESPN, CACNA1B, PRIMA1, SLC19A1, UGT1A9, MVB12B, PTGR1, CDSN, SLC17A7, IL17RD, ARTN, FOXN1, VASH1, SHC3, TFPI2, BID, CBS, NTSR1, FSCN2, ZNF773, CERCAM, MC1R, IL6R, L1CAM, CHRNB4, ZNF22, MST1, TIMP2, GBP1, RSAD2, ANKRD30B, PRKAR1B, SYNM, BUB1B-PAK6, NPEPL1, FBXO17, LKAAEAR1, GLIPR2, RASA3, TAP1, SLIT1, DLGAP3, CARMIL2, ZNF777, OBSCN, PANX2, TRIM71, FSCN1, VAV1, NYAP1, ZNF480, RGS2, LOC107985729, AP3B2, ZNF154, PSMB8, ADAM19, RIMS2, ADRA2B, MYRIP, UGT1A6, KCNIP3, PALM3, CHD5, IGSF9, HSPA12A, ITPKA, HTR6, TMEM47, ENHO, NME4, MMP9, DDX60, THPO, PSMB9, LOC101929614, HGFAC, SHFL, EPN3, ADA, TET2, PROCA1, SEPTIN3, GBP3, MAPK8IP2, NPIPA1, CNGA1, IGSF9B, FBXO27, VKORC1L1, NRCAM, COL9A3, ZNF74, JAKMIP3, FHOD1, TRIP6, CLIP4, ZBED1, CCL5, CNTFR, EPHB4, COL5A1, MX1, IDS, SMAD9, CDH13, IGFBP6, SAMD11, IRAK2, LARP6, CDK5R1, EIF2AK2, ZNF669, LRP12, SLITRK6, NRP1, ZBTB8A, PAK6, MKX, KRT16, KRTAP5-2, GULP1, S100A8, FERMT1, BMERB1, BTG3, PLEKHD1, TFPI, DAPP1, PDE4A, TEX14, AMT, PARP3, CCDC27, SULF1, CCDC33, MTCL1, OASL, MTSS2, STUM, EFNB3, BFSP2, CHAF1A, EIF2AK4, MX2, H2AC7, KCNH3, FHL3, GNAZ, ATP2B4, PLS3, UFSP1, HIP1, NGEF, KCNJ4, FAT2, PAQR7, GYG2, ACTR5, SH2B2, RASGRP1, PLA2G3, TGIF2, CPT1C, KLHDC7B, HCN4, SEMA3C, PLEKHO1, KCNK15, PARP10, TNFAIP3, TRPV3, TMEM38A, LCN2, PREX1, FBXO2, KYNU, CCR1, UBE2L6, TRAF5, SLC30A3, SORBS3, CDC42EP2, RASL10B, CLIP2, CA5B, SBK1, KAT2A, ARK2C, PALM, PIAS4, GSTM1, PROCR, KCNQ4, DOCK10, ITGB1BP2, RNF223, CNIH2, CEP250, PUS7, CLDN1, FUT5, ZNF845, RASGRP2, ORC1, ZNF358, E2F7, PCNT, PALLD, KCNG1, LMTK1, LOC105373989, APOL1, RAB3IL1, LACTB, CAP2, GAREM2, ASPHD1, TMEM169, SLC14A1, IGSF5, HSD3B7, HAGHL, SHANK3, STEAP2, SPON2, BATF2, ADORA2A, TNNT1, SPTBN2, TPST2, PLXDC2, PCOLCE2, RAC3, BACH2, RHBDF2, SYT13, B4GALNT1, ACRV1, SOCS2, CCDC78, PGBD5, DRP2, TRAF1, CATSPERD, SNTA1, PIK3R2, ASB9, FZD2, SHC4, G6PD, WNT6, S100A9, NOTCH3, CBX2, LRFN4, UBA7, HTR1D, RBPMS2, MAP7D3, BMP7, PRRG4, DEF6, ST8SIA4, BAG3, LIF, CRABP1, OAS2, DPF1, CALD1, AFAP1L2, PDIA2, PPP1R18, SLC2A6, SPSB4, NES, CXXC4, PLEKHG5, CORO6, F12, NPY5R, CGA, PITPNM3, HRCT1, CA12, CES3, CFB, PTPN12, ARHGEF19, CR2, TDRD5, GPER1, SORD, CCDC9B, UHRF1, DSTYK, SERPINA3, GADD45A, RAB6B, NUSAP1, RIMS4, PATL2, GDF1, LSM14B, SLC4A7, CD68, C1QL4, PDE4C, ZNF551, ITGA2B, FOSL1, TRAP1, LRG1, NOS3, SLCO5A1, IFI30, MLKL, KIAA0408, FAM161A, LMCD1, FIBCD1, RAD51, KRT17, POM121C, AJM1, NCF2, SHISA2, JPH3, PLCG1, SERPINH1, FAM156B, TUB, HEY2, EVPLL, TNNI2, RCOR2, RGS17, THBD, FLNA, ADCY7, STAT1, NMB, POGK, IFIT2, TENT5B, SMKR1, KIF7, PSTPIP2, PCDH9, SPINK4, APOBEC3C, ATP11C, JPH1, SPRED1, STING1, BST2, SLC25A10, FHL1, IL15RA, SGPP2, GHR, INSYN1, LYL1, NMU, PAQR4, ITGAM, KREMEN2, GLIS2, THRA, SUSD3, RUMY4, NPIPA8, CPEB1, CADM4, SLC7A8, GAS2L1, DBN1, CERS1, CSF1, NREP, HSPA6, NDRG4, VASH2, FBXW10B, CNTNAP1, PIK3R1, CDH3, NR2E3, TTLL12, COL16A1, RELB, CAMK1, SPATA22, CD22, B3GNT8, RND1, ZNF786, NECAB2, INAVA, NOLC1, REPIN1, GTF2F1, IL27RA, DIRAS1, MSL1, TPM2, NFIX, SH2D5, VGF, ARHGEF10, APLP1, TMEM52, EEF1A2, DHX58, IRF9, CAVIN1, PTGER2, LOXL2, COL23A1, RTN4RL1, GFRA1, FMNL2, RND2
